Paper: PMC12483168
Gene lists read by software from the paper's tables and supplementary files (Rummagene). Names were converted to human gene symbols, whatever the organism studied; row order is not kept.

Column: 2359-4292-aem-69-04-e240311.nxml-Table_1-Gene
Genes (5): GCM2 CDC73 CDKN1B RET MEN1
